Paper: PMC7569088
Source: Rummagene, which extracts columns of genes from supplementary tables. Genes are given as human symbols even where the study used another organism, and not in the table's order.

Column: Table_1.DOCX-0-Gene_name
Caption: a Fluidigm 96.96 standard chip following manufacturer's instructions. Briefly, assay pre-mix was prepared 1:1 **2**  Gene panels with probe list for B cells  Click here for additional data file
Genes (48): ABCB1, APOBEC3G, BAX, BCL2, BCL6, BST2, BTLA, CCR2, CD28, CD38, CD40LG, CD69, CD74, CD79B, CD86, CXCL10, CXCR3, DOCK8, DUSP4, FAS, GAPDH, GATA3, HAVCR2, IFIT2, IL10, IL10RA, IL6, IL6R, IL6ST, IRF4, ITCH, KLRG1, LAG3, LILRB1, PAX5, PRDM1, PTEN, SAMHD1, SELPLG, STAT1, STAT3, STAT4, STAT5A, TNFRSF13B, TNFRSF17, TNFSF13, TNFSF14, TRIM5

Column: Table_1.DOCX-0-Alias
Caption: a Fluidigm 96.96 standard chip following manufacturer's instructions. Briefly, assay pre-mix was prepared 1:1 **2**  Gene panels with probe list for B cells  Click here for additional data file
Genes (9): CD40LG, CD74, CD86, HAVCR2, LILRB1, PRDM1, TNFRSF13B, TNFRSF14, TNFRSF17

Column: Table_1.DOCX-0-Gene_name_1
Caption: a Fluidigm 96.96 standard chip following manufacturer's instructions. Briefly, assay pre-mix was prepared 1:1 **2**  Gene panels with probe list for B cells  Click here for additional data file
Genes (44): BATF, BLNK, BTK, CAMK4, CAV1, CCR7, CD27, CD274, CD40LG, CYBB, EOMES, FOXO3, FYN, IFNAR2, IKBKG, IL21R, IL2RA, IRAK3, IRAK4, MAPK3, MTOR, MX1, MYD88, MZB1, NFKB1, NKRF, NOD2, PBX3, PDCD1, PIK3C2B, PILRB, PPP3CA, RORC, RUNX3, SOCS1, SYK, TIRAP, TLR7, TLR9, TNFRSF13C, TNFRSF4, TNFSF13B, TXNDC5, ZAP70

Column: Table_1.DOCX-0-Alias_1
Caption: a Fluidigm 96.96 standard chip following manufacturer's instructions. Briefly, assay pre-mix was prepared 1:1 **2**  Gene panels with probe list for B cells  Click here for additional data file
Genes (9): BAX, CAV1, CD274, IKBKG, MAPK3, PRKCA, TNFRSF13C, TNFRSF4, TNFSF13B
